Paper: PMC9273069
Source: Rummagene, which extracts columns of genes from supplementary tables. Genes are given as human symbols even where the study used another organism, and not in the table's order.

Column: pone.0270830.s002.docx-0-Gene
Caption: of MPA on stromal cells gene expression [32, 33]. Specific primers were listed in **S2 Table**  Primers for RT-PCR.(DOCX)  Click here for additional data file
Genes (9): CD36, HOXA10, GAPDH, PKM, LDHA, BMP2, IRS2, SLC2A6, HAND2
